Paper: PMC11162345
Source: Rummagene, which extracts columns of genes from supplementary tables. Genes are given as human symbols even where the study used another organism, and not in the table's order.

Column: v319.xml-Table_2-Gene_Name
Genes (5): TIMP1 HP CRP CEACAM5 ICAM1
